Paper: PMC8016308
Source: Rummagene, which extracts columns of genes from supplementary tables. Genes are given as human symbols even where the study used another organism, and not in the table's order.

Column: pone.0248905.s003.docx-0-Gene_symbol
Caption: in S1 Table. Differentially expressed IBD susceptibility genes (n = 47) are listed in **S2 Table**  Differentially expressed IBD susceptibility genes in severe UC.(DOCX)  Click here for additional data file
Genes (47): SLAMF1 PLTP TST TNFSF15 IL18R1 CCR5 MMP9 CCR1 LRRK2 IL10 NFIL3 CEBPB FOSL1 NOD2 FCGR3A IL1R1 IL24 FADS1 GYPC ICAM1 HSPA6 FCGR3B CD48 CXCL6 SELE CD40 CXCR2 CCL2 FCGR2A CXCR1 DOK3 LTF TNFRSF4 IL12RB2 TNC SELP OSMR PTPRC HCK CCR2 SELL IRF4 FCGR2B SLAMF7 GPR65 SLC11A1 TNFSF8

Column: pone.0248905.s004.xlsx-DNA_methylations-Unnamed_0
Caption: 79 genes of which 77, 2% were hypo-methylated (n = 61) (Table 2 and **S3 Table**)  List of DEGs correlating to DNA methylation with r > - 0.6.(XLSX)  Click here for additional data file
Genes (74): MAGIX SLC51B TIE1 CD300A CD93 CD53 NLRP3 PFKFB2 SPI1 SLAMF8 LILRB2 TNFSF14 SNORC SPARC GPSM3 DNAH17 CFP PTPRC CARD6 PPP1R18 C3AR1 NLRP12 LST1 NLRC4 P2RY13 ENTPD5 MMP28 FAM124B AKAP19 CLMP IL18R1 ANGPTL2 CD48 TNFSF8 ITGB2 NECTIN3 LILRB1 TRPM4 UGT1A8 SCARF1 SLAMF1 MYO1G PLEKHO1 ADGRE3 CD300E SNX20 CST7 SLAMF7 P3H2 GNAI2 SIGLEC5 CASS4 LAIR1 CSF2RB CXCR2 IL1RN CSF3R NGEF TREML2 ITPRIP SLA RHOH DOK3 TMEM72 NKG7 PPARGC1A NFE2 SEMA4A LILRA1 IL10 CES2 CTSK CD86 SELPLG
